Paper: PMC5386711
Gene lists read by software from the paper's tables and supplementary files (Rummagene). Names were converted to human gene symbols, whatever the organism studied; row order is not kept.

Column: oncotarget-08-19645.nxml--Genes
Caption: To validate these 35 predicted gene targets of miRNA-29c, we selected **1**  Quantitative PCR analysis of MCF10.AT1 cells transfected with miRNA-29c-3p mimics or scramble control for 48 hLAMC2ZDHHC21TGIF2SPRY4MAPK10AKT3MAP2K6CDK6GSK3BCREB5FOSRPS6KA3E2F7KPNA1
Genes (14): AKT3, CDK6, CREB5, E2F7, FOS, GSK3B, KPNA1, LAMC2, MAP2K6, MAPK10, RPS6KA3, SPRY4, TGIF2, ZDHHC21
